Paper: PMC12531125
Source: Rummagene, which extracts columns of genes from supplementary tables. Genes are given as human symbols even where the study used another organism, and not in the table's order.

Column: PATH-267-304-s001.docx-0-Gene
Genes (6): DPP9 IL18 IL1B NLRP1 NLRP3 P2RX7
